Paper: PMC3638713 (part 11 of 31)
Gene lists read by software from the paper's tables and supplementary files (Rummagene). Names were converted to human gene symbols, whatever the organism studied; row order is not kept.

Column: OTT-6-447-S4.xml.xls-t-test_p-value_threshold_0_01-Unnamed_102
Caption: Health. The fold changes of genes that were upregulated in cancer are also reported (**Supplementary Table 4**)  The fold change of genes that were upregulated in cancer
Genes (935): PIK3CB, COG5, IFI27, USP14, SLC4A1AP, CYTH2, UBE2H, STMN1, PARN, PEAK1, TNKS2, TUG1, TPM3, RPS6KA3, TYW2, NSD1, WDR26, GTF2I, ARID2, EXOC2, SKP1, AAK1, PTGES3, WHRN, UBD, PBXIP1, MACROH2A1, CTNNB1, DHX16, IFT25, BROX, COG4, CNOT4, PRKRIP1, TMEM161B, H3-3A, SDAD1, UBLCP1, PTMA, NEK2, SIX1, RASSF4, CDK7, SLF2, ERBIN, CAP2, C17orf58, RBMX2, ZNF346, MOB1B, NOP2, MAML1, ATG12, SETDB1, TMEM106C, FRYL, SDCBP, PSTPIP2, ZNF397, HEXB, DUSP28, MIER3, PPME1, VPS13B, CLK2, CDKN2A, MED12, UBR5, EFNA4, NUP42, MAD2L1, SLC39A10, PLA2G4C, NEK9, PANK2, IRX3, PAAF1, E2F5, OXLD1, RRAGD, PIK3R3, MSL1, C1orf216, DRAP1, PRDM10, HCCS, SMG5, ELP2, TMCO1, ZSCAN2, KIF2A, IFT81, KIF3A, ZBTB33, SACK1H, HSPBAP1, CTSA, FLVCR1, PHF6, TMEM98, ZNF507, G3BP1, NIN, DDX10, EDIL3, AHCTF1, AKR1C3, PIAS3, TXN, COX20, PARD3B, VCPIP1, NENF, YWHAG, TP53BP2, SNW1, IRF9, EZH1, RHBDF2, LAMC1, IFI27L1, NEK3, PLPP1, TMEM68, BUB1B, CUL4B, BBS4, SRPK1, NSL1, GSTA4, TOPBP1, ZNF3, NCBP3, KCTD3, ATP6V0E1, ATAD2, UBE2A, ASPM, KHDC4, COA6, GIT2, SPC24, ELOVL2, TRIM52, TASOR, STAU2, FNBP1, KCTD10, SMG8, ZMYND19, FAM219A, YWHAZ, NANP, PRICKLE4, MORC2, STAT2, PODXL, SAPCD1, VAPA, INO80E, TPRA1, BRAP, NISCH, SOAT1, UQCRB, PLCG1, KMT2E, HTATIP2, ARFGEF1, PI4KB, ZNF436, GGPS1, TIGD1, ANGEL2, HSP90AA1, KDM3B, RAB10, MEAF6, TTL, ZNF449, DUT, OASL, ZMIZ2, FBXL17, CPSF6, PFDN2, KDM5A, SPIN2A, STRIP1, RUMY4, TASOR2, DENND5A, ARPC5, OFD1, SPIN2B, NIPBL, RNPC3, BRD7, PHF20, THOC1, ACBD3, RPS6KC1, UBE2Z, PRKAB1, GM2A, LARS1, ILF3, MAP3K13, BTNL9, TOMM6, TIMM13, NOP58, SIRT7, GPATCH2, HNRNPU, BAX, ZNF706, ENSA, CAMSAP2, TDRD7, NUDCD3, CEP41, IQCK, GAK, KHDRBS1, APTX, FIP1L1, RAB24, SPRY1, CCDC14, SAP30L, PLEKHA8, CCDC66, CTNNA1, TBC1D31, TOMM20, LYZ, TTC13, RALGAPB, RAP2A, PHF11, KDM5B, RACGAP1, ERMP1, JCAD, SFSWAP, FAM219B, AKR1B10, TRIO, MAP4, TARBP1, TMEM267, PIGM, CPSF3, ZBTB35, VPS8, NAA20, NSMAF, HP1BP3, SMARCAL1, FAM111A, S100PBP, RBM39, VGLL4, GTF3C3, CAPN2, PUS7, AFG2A, OGA, MAN2B1, VPS26A, ZNF532, BCLAF3, TAF11, GSR, NOL8, CCNQ, PABPC1, CCAR1, TAP1, NEDD4L, AKIP1, ADAR, RIMOC1, ATL3, RBP7, RAB11FIP4, SAP130, SBNO1, PPP4R3A, DROSHA, SOS1, RAD21, GRK3, ZNF354B, LEF1, DCAF1, MRPS11, GALNT1, KIZ, PSMB4, NUP214, HEY1, OTUD7B, MTHFSD, EEF1D, PCBP4, CSPP1, CCT3, EFR3A, RASAL2, C1orf159, MAPK1IP1L, TRIM27, ZSCAN21, ZFC3H1, RC3H2, CMTR1, FAM120C, KCMF1, ATP2C1, LENG8, CKAP2, INTS3, SMARCD2, GAB3, TNIP2, KPNA2, THBS3, MDH1, NRF1, RTN1, RBM34, NUP133, MRPL55, NCK1, PLVAP, PDCD2, CDK1, ARF1, ONECUT2, TMEM167A, DPP8, POLRMT, SPG11, ISG20L2, SMG7, FCHO2, ZNF746, LRRC8D, RETREG2, ADPRS, APOBEC3B, ZNF75A, DENR, VPS72, RBBP5, PPAT, MED31, SPATS2, RNF34, ECD, THEM4, GNPAT, FASTKD3, ZNF623, ACYP1, CADM1, ATXN1, VASH1, AP1S1, NOM1, PTTG1, NKRF, YEATS2, RPL17, SNRNP70, ARIH1, STX6, TCF3, CYRIB, C5orf22, RNF213, STK36, EZH2, CDPF1, ZNF652, ALMS1, NPM1, DNAJB2, RC3H1, METTL3, PRC1, REXO4, HSPH1, CACYBP, SMARCA4, LUZP1, CDK5RAP2, CUX1, TEAD1, HKDC1, ZBTB41, TIMM29, CCT6A, POLR3A, ASXL2, TMEM8B, NME3, CDKN3, SMCR8, GMPS, SLC22A5, PTK2, TMEM183A, MRPS21, SUV39H2, ANKRD50, MAPKAPK2, STAMBPL1, PDCD5, HNRNPC, ATP5F1C, YY1AP1, UHMK1, TRIM32, TCERG1, UPRT, PIGG, FOXK2, PNN, R3HDM1, ELOVL5, SAFB2, KPNA3, ABCC5, FSAF1, PRUNE1, SETD2, MAST4, HPS4, RFX5, GALNT10, SPX, NPEPPS, ZC3H11A, CTPS2, EOGT, SNTB2, STARD7, NPNT, LSM4, NUSAP1, GNAI1, B4GALT3, DSTYK, NTAQ1, STXBP6, FNIP1, NBR1, CCNL2, BTN3A1, RASA1, PPOX, PAPOLG, ZNF226, KLB, PARP9, HIGD1B, USP39, C1orf198, ELOC, PPP2R5A, DONSON, ZNF263, UXS1, ACTR5, ATR, NKIRAS2, HIP1R, FAM13C, UBE2D2, PCYT1A, TERF1, GNB1, SWAP70, PTBP3, CHD7, SAMHD1, XPR1, CRACDL, RUMY1, ZNF398, RAB13, TRIM11, SNX27, PIP5K1A, TSG101, DAP3, KIAA0753, IRF2BP2, ELK4, GATAD1, DLG1, CRTC2, SMARCE1, NARS1, ZNF207, TRIB2, CYP2R1, MID1, IP6K2, RABGAP1, CEP68, CCDC142, PRKAA2, TRMT6, LRP11, CWF19L1, CASP8, SLMAP, ZNF200, LNPEP, SMURF2, AP5Z1, CDC23, HHAT, AIDA, DDX17, DVL2, CAMLG, SUB1, AGFG1, UHRF2, TDP1, MR1, EXOC4, RALGPS2, HNRNPA1, AHCYL1, EARS2, TATDN3, GTF2E1, HEATR1, CDK5RAP1, SREK1, HSPA4, XPO1, ANKRD29, TAB3, DNAJC2, WASHC2A, MANBAL, NAPB, PURB, PURA, RCC2, AP3M2, PABIR2, SNAPIN, PHF20L1, TSNAX, SLC7A6, DCTN4, POMT1, HLA-A, TGS1, ATF6, ZNF16, NOP56, RRM2B, TUBGCP6, AIMP1, CNIH4, DIAPH3, SUCO, SIN3B, DGKQ, OGT, FOXN3, C8orf76, PLXNA2, ATOX1, ZEB1, COX6C, PTPRG, H2AJ, EIF4G3, CASC3, CENPF, DENND6A, FOXP1, BBLN, TRIM56, RXRB, RDH14, SUPT7L, MBD1, UIMC1, BBX, IPMK, RALBP1, SKIC3, TIPRL, TEFM, CTCF, MLLT6, TRAF5, B3GALNT2, ZMYM1, MELK, COLGALT1, HLA-B, AGK, TBC1D20, CLASP2, RPL7, GLUL, TECPR1, STYXL1, DDX49, ZFP62, DDX20, UBE2S, ANKRD27, STK3, PRPF3, GRB10, ROCK2, MYO5A, KLHL12, CAPRIN1, OAS2, PCLAF, UBP1, RNF8, PYGO2, APH1A, HMGN4, ADSS2, YTHDF3, URI1, CEP83, ARID4B, ZNF286A, NRBP1, AGPAT1, NMB, CASK, PLD6, BUB3, ZSCAN9, ZNF544, CDK16, LEMD2, PRKDC, MSH5, PPP1R35, MPZL1, MLH3, RNF44, WASHC1, TAOK3, TSN, CHLSN, BFAR, COPS7B, YWHAB, PARP6, PARG, SLC12A7, IFIT3, DNM1L, MDM4, PCED1A, CCDC117, GBA1, UBAP2L, ENAH, HIVEP2, GOLGA8B, TNPO1, LIX1L, INTS8, ASAP1, RUSC1, MED15, HOXA3, CALML4, FAM20B, LCMT1, SUPV3L1, BRCC3, RRAGC, ZFP36L2, ARFGAP1, PIGC, LRRC58, ETV3, RNF20, SGSH, SUZ12, PDE12, SRPK2, VPS33B, ACTB, TRMT1, ZNF260, SF3A3, TBC1D9, ANKRD11, DUSP12, SUPT20H, VPS35, SUGP2, SMS, WDR70, DZIP3, OSBPL2, ALG6, WDR6, RABIF, NBN, COP1, ZNF318, PEX6, ZKSCAN5, RBIS, NFE2L1, PABPN1, CD59, ZNF512, RAD50, ZNF337, ZMYND11, PPP2CA, PDZK1, HMMR, BST2, PDZD11, DPCD, CCDC93, RAB12, SCAMP1, STX10, HLA-C, HARS2, NDRG3, LUC7L3, RUMY3, SYNRG, VSIG10, PLXDC1, COMMD4, RCN2, PSMD4, POLR3C, FBXO44, OSBPL3, PRPS2, PSMG3, SNRPE, MAGED2, ME3, TPR, CEP350, DYNC1H1, CIZ1, VPS45, ANAPC4, RAB3GAP2, NTPCR, MYL12B, SLC35E2B, ZNF251, PEA15, AP3S1, TCHP, AP3M1, PRP4K, SOX13, DPP7, POLG2, RBCK1, UTP23, AGRN, ZNF692, PRRC2C, UQCC6, SMAD2, RALGAPA1, CDYL, UBQLN4, RSRP1, AKAP17A, TRMT112, MED17, SESTD1, UNKL, FIGNL1, HOXA7, BOD1, MID2, GLRX2, HEXA, YTHDF2, SHTN1, GON4L, POGZ, SENP1, SLC9A6, SLC41A3, CEP170, UBXN2B, MYO9B, CARD8, VIPAS39, NPC1, KIF5B, MPP7, SLC25A28, RPS20, COG2, ZDHHC3, C2orf69, SNAP47, CKS2, CDKN2B, WAC, AP3B1, ENTPD6, HMGXB4, NVL, PAPSS1, RRP15, FADD, JRKL, ARHGAP12, RUMY2, OTULIN, IPO9, RNF115, MAP3K1, EIF2S3, ABL2, WDR75, TRIM38, MMP14, GOSR2, MTR, PARP12, STC1, TLE1, ZNF7, C18orf21, ARMC1, MOB3B, THOC2, MRPL9, CHPT1, SAMD9L, POLR2G, SP1, ZNF281, ZBED5, SF3B4, RLIM, PABPC3, PDCD6, WIPI2, FBXO6, PAIP1, SLC2A11, ZNF224, UPF3B, RBM4B, PRKD2, ITGA6, PHF14, CCNK, ZNF581, RPL31, NOA1, IQGAP3, PPHLN1, MYPOP, ZHX1, WASHC2C, SLU7, NUB1, GABBR1, ZNF862, USP42, RALA, ZNF621, ZFYVE26, USP21, CDK5, RO60, VPS11, ISG15, HLA-G, EBF1, BOD1L1, RP9, PDCD11, NDC80, ACBD6, ASH1L, DOCK9, TAX1BP1, DDX59, FAM50A, MAU2, ZNF766, RPL37, ATP1B1, MDK, ZNF740, GOLPH3L, PWWP2A, ZNRF1, THSD1, GGA2, ICE1, TBCK, LANCL1, TBCE, MCM3AP, TP53BP1, MED9, DYNLT2B, TRMT61B, ACLY, B4GALT7

Column: OTT-6-447-S4.xml.xls-t-test_p-value_threshold_0_01-Unnamed_104
Caption: Health. The fold changes of genes that were upregulated in cancer are also reported (**Supplementary Table 4**)  The fold change of genes that were upregulated in cancer
Genes (881): POGZ, MOV10, SKAP2, ERCC3, TRIM11, ANKZF1, YTHDC1, NDC80, LANCL1, BRD2, SLC41A3, PCLAF, SAPCD1, DTL, EXOC3, DENND10, THEM4, SMAD2, PHIP, SAFB2, SLU7, VPS72, CKAP5, MTX1, HPS1, NCOA2, TPR, DHX34, RALGAPB, CUTA, ZNF346, RNF213, GABBR1, FANCI, TTF2, TSC2, STAU2, LMNA, RRP15, SLC60A2, RUMY1, EDRF1, FAM111A, DCTN4, GAK, TSG101, RBM4B, COP1, BCLAF3, CDC25B, PSPC1, RPS27, SSB, CASP2, HNRNPA1L2, SYNGR1, CD2BP2, ERBB3, VPS13B, PAPOLA, DOCK9, DEDD, MROH7, ECT2, BAZ2A, RCCD1, E2F3, ZNF512, SAFB, NOL3, IDI1, ZNF605, SMN2, HNRNPA2B1, HSP90AA1, MGME1, PLXNC1, AGK, TMEM164, UBE2I, GSK3B, ARMC8, C18orf21, KHDRBS1, SF3B1, SGO2, LUC7L2, HNRNPA3, SBNO1, PTMA, ZNF75A, TRIM6, SFSWAP, CLCN7, CAMSAP2, USP24, PRPF6, CUL4A, ZNHIT2, PTTG1, PSMG3, MYO9B, BRWD1, CDC16, CENPL, FANCA, ZNF207, RGP1, SRSF2, TET3, DDX56, POLD3, TP53BP2, TMEM267, STX6, UBAP2L, CBX3, MAP3K1, ABCC10, CTCF, PDPK1, NUDT19, IP6K2, BRCC3, CHFR, PFDN6, KIZ, LYSMD1, IMMP2L, RAB10, SOS1, TOMM20, SRPK1, PWP1, TRMT6, PRC1, ANKLE2, C6orf136, TLE1, CNOT2, DCAF16, ZBTB7B, CDAN1, RAB11FIP4, SUGP2, EIF3B, KAT6B, TTC4, CD46, POGK, PYGO2, RNF207, UBD, PPIA, FBXL18, KIF5B, ADCK2, ELMO2, PABPC1, ANKHD1, ACLY, COMMD4, RELA, H3-3A, USP39, SLC12A7, CNOT6, COG2, ADCK1, C6orf62, HTT, CDK5RAP1, MTX3, PPME1, CCDC6, ATG13, AURKA, UBC, TRAPPC9, HSPA4, RUMY4, ZNF322, CMTR1, EIF1AD, METTL17, TUFT1, MED20, HMGB2, SERF1A, SYPL1, PIGF, SACK1D, C6orf47, MSI2, VPS8, FBXO38, ANKRD36B, UHMK1, SIN3B, EZH1, ZWINT, LUC7L3, RBMX2, STAMBP, ANGEL2, PNPT1, DUSP12, CCDC97, NAGPA, HELLS, MED7, HLTF, METTL3, CBFA2T2, CEP55, GATAD1, XPR1, POMT1, STK11IP, SCNM1, RRM2, CCDC66, SNX6, RNPC3, MEPCE, BUB1, POLR3A, GPHRA, SNRPD2, GALNT10, U2SURP, RIT1, PCYT1A, PAQR4, ANAPC7, UTP6, LRRC37B, SLC35H1, GIT2, NARS1, EXOSC10, DNTTIP1, MORC2, ZKSCAN5, MPP7, SPNS1, CBLL1, ZNF436, CCT3, CHD7, RBM45, FAT1, UBE2J2, WWP1, RPP21, GTF3C3, INTS8, LARP1, WDR41, EXD2, GLS, PGBD1, SAE1, KLHL7, RBM4, PDE7A, RFXANK, PGP, PEA15, ZNF766, YEATS2, CDK1, INO80E, NAT10, IFI27L1, UXS1, RBM34, OFD1, RUBCN, DIP2A, LRRC58, COL4A1, UBN1, POLR2D, TOPBP1, NHSL3, DCP2, ASXL2, CTSA, PEX6, KLHL23, FASTKD4, RPRD2, PUM2, MACROH2A1, ANAPC5, LCMT1, TDG, CDC42BPA, ALMS1, ORC6, MAP4K3, TOMM6, ROBO1, LSM11, INPP5F, SPATS2, SHC1, TRIO, SLC26A2, NSD1, IFFO1, CCNB1, FUBP1, TCF3, DCLRE1C, UBE3B, PREPL, WASHC2C, SLC36A1, ZNF143, MTPN, ERAP1, TBCE, PARP12, ISG20L2, UBE2Q1, THUMPD2, KIAA0232, RO60, SMARCA4, STK39, PRKAB1, ACAD9, ZBTB18, CDK12, ITGA6, CPSF3, PGAP2, DVL2, FARSA, RTF2, TRIM32, USP42, TSLIG3A, PIGC, ZBED5, TIMM50, MFSD6, SUPT20H, JADE2, PUS7, FUS, RAP2A, DDX20, MAGED2, ATG12, DENR, NCSTN, KDM2A, SLC35E2B, BDP1, MED25, DCAF15, GM2A, CPSF6, BUB3, H2AZ2, ELOVL2, KDM3B, PURA, EFNA4, TDRKH, MAPKAPK5, PARN, ATP6V1E1, CYP2R1, TARBP1, PLCB1, CCDC142, UBE2S, MRPL9, ZC3H11A, DENND5A, COPB1, PCMTD2, PTPDC1, ZSCAN29, GNB1, CKAP2, NME7, PLK1, CDC37, TCERG1, ECPAS, APEX2, ADNP, UPF2, MRPS21, RABIF, RNASEH2A, RFC4, MAD2L1BP, SLC4A1AP, ANKRD27, PHF20, SH2B1, CCDC93, APAF1, LASP1, SPIDR, PLAG1, TMPO, BBX, RPL12, ATP6V1A, DCAF8, BRMS1, ABCC5, PYCR2, INTS4, COQ8A, SLC39A10, PDS5B, LENG8, EZH2, PIAS1, KRTCAP2, REPIN1, ZWILCH, LAMP2, CAP2, TMEM106C, ADAR, AGBL3, ATF6, TRIM31, C11orf68, MSH5, EED, ZC3HAV1, HNRNPA1, GDI1, STMN1, GTF3C2, SMC4, GNPAT, DNAJB6, PMS1, PSME2, SS18, CEP295, TRMT13, SNX24, ANP32A, NSD2, TOX4, PDCD2, UBQLN4, AAK1, NAA40, TRIM39-RPP21, HEATR1, ANO10, TARDBP, NLK, TMEM229B, TBX3, TRAF2, PTBP1, NEDD4L, FKTN, MYO5C, ZNF107, DRC8, AGO2, ARHGAP17, KLHL21, XPO5, AKAP8L, SPDL1, MPHOSPH10, HTATSF1, RUSC1, ZNF234, PRRC2C, GOLGA6L9, ABCF1, FAF1, USP14, DNAJC9, MKRN1, C1orf198, KNTC1, DDX27, NUP205, NUP133, AIDA, PEAK1, EIF2B4, PWWP2A, ACBD6, RAB11FIP2, HLA-A, GGCX, NOL10, SNRPA, LOXL2, MBD1, MATR3, SRPK2, IFT81, GGPS1, FLVCR1, USP34, DDX39A, C2CD3, CHN1, UTP14A, ARID4B, BUB1B, POLRMT, TAX1BP1, PRICKLE4, PIGT, SETDB1, SMAD3, GPN2, FXR1, SMURF1, DDX51, ZFP62, ERMP1, RHNO1, TTC13, DEPDC1, NUB1, ABCC6, MEA1, KIFAP3, HIF1AN, CCAR1, KARS1, ABHD4, ZFC3H1, MCM3, DCK, RBM42, CENPF, CSNK1G1, RAB4A, MICAL1, EIF3G, MDM4, CYRIB, RRAGC, GPHRB, UGGT1, FAM193A, SLC7A6, PPP2R5A, ANAPC1, PPP2CA, RNF44, MRPS5, HKDC1, KCTD7, GON4L, ASF1B, TEFM, DPF2, BRD9, NUP42, TDRD3, MUTYH, CEP152, RPS6KA3, STX18, MITD1, ATL2, ARHGEF28, KDM5B, G3BP1, SNRPE, RUVBL2, SORT1, RUMY2, RFX5, PTCD1, UPF3A, AQR, PSMD4, FOXK1, WRAP73, UBXN1, MCRS1, ZNF101, SERF1B, NCOA6, SLC35B3, DLGAP4, NUSAP1, HSPH1, LARS1, PRDM10, NECAB3, MAML1, BICDL1, HMGN4, NFYA, SINHCAF, APH1A, TBC1D31, ZFP64, FAM50A, ZNF692, ILF3, ENSA, ABCF2, ZNRF1, DDX10, SENP1, MLH3, GNL2, ZNF263, CARS2, PRP4K, TPM3, CHTOP, RAB3GAP2, HNRNPU, OTUD7B, ALDOA, MPZL1, HMMR, PTPN1, CDKN3, TRIM52, PPHLN1, ABRAXAS2, ENAH, MELK, CAPRIN1, AMMECR1L, FRMD8, RNMT, KIF14, SP100, TTL, SSU72, SUGP1, DNMT1, KIF3B, NENF, AIFM2, KMT2E, NAP1L1, C5orf22, ZNF200, LARP4B, SLC18B1, CEP350, ATOX1, RBMX, HEATR5B, EIF3C, RCOR3, KDM3A, ATRAID, KPNA4, FAM53B, NPM1, ZCCHC8, RSRP1, VWF, ZC3H8, KANSL2, SNX27, SMAP2, HNRNPR, PPP2R1A, USP3, RB1, POLR3C, PRPF31, KPNA2, NSUN5, RNF34, WASHC2A, SART3, PBXIP1, TMEM185B, ZNF544, VCPIP1, PLVAP, ANP32E, BRAP, NELFE, SLC61A1, SMARCC1, PCNX3, DDHD1, VAMP1, E4F1, EXOC2, UNKL, ITSN2, RASSF4, SETD2, MBD6, NUP107, ZIC2, TMEM209, NIPBL, GMPS, SLC22A5, PEDS1-UBE2V1, TSN, HIP1R, TLK2, SATB2, NCAPG, VPS45, LNPEP, C2orf68, ZNF746, ACTR5, NAP1L4, HDAC1, PDCD11, SUPT7L, SMCR8, BCCIP, GCN1, ZNF260, IRF6, TAF1, ZC3H7A, LRPAP1, TEX10, UBE2V1, CADM1, ANKEF1, DROSHA, OSBPL3, LEMD2, PARD3, ASXL1, ZNF623, APOA2, RAE1, YY1AP1, C2CD5, HSPB1, RPL17, HTATIP2, RNF8, GTPBP2, SLBP, PHF6, MTIF2, TENT2, RAMAC, WDR75, VPS16, MTX2, F5, ADPRS, PPP1R35, ANKRD11, NEK7, ACD, SF3B4, STARD7, RCN2, SMAD5, RBM12B, DUSP28, DAZAP1, NDRG3, COPS7B, VRK1, PRCC, CALCOCO2, MAU2, WDR20, TMEM167A, SMURF2, RELCH, STIL, PIGG, UBR5, SCPEP1, EPG5, CYTH3, DHX16, AP4B1, INPP4A, AGPAT1, RNF4, RPRD1A, DCAF17, TULP4, PRUNE1, MRS2, FANCG, THOC2, MED17, PCID2, KCMF1, PARPBP, XPO1, STK24, ATP6V0E1, PEX11B, RCC2, ZDHHC9, VPS54, MYPOP, TRIM39, EFCAB11, SMN1, MMS19, NRF1, CDC73, SLF2, NUP93, TCHP, RIC8A, TMSB10, QSER1, AP3B1, GID8, KDM1A, STX16, HNRNPC, ANKHD1-EIF4EBP3, ABL2, WASHC1, CENPE, EP400, INTS3, RMND5B, EHMT2, HARS2, TPGS2, SUCO, LTAP1, TIA1, ZNF195, CCT6A, AGRN, AKR1B10, CUL7, USP21, SLC38A6, SLC75A1, RUMY3, CENPW, NCAPG2, PIAS3, RBM14, TUT4, DLG5, WTAP, SH3BP5L, PLEKHG2, FANCF, TRIM56, PIP5K1A, DISP1, BLM, EXOC6B, KHDC4, ASH1L, B3GALNT2, SAP30L, FAM219B, CASC3, RBM15, VPS33B
